Paper: PMC11080644
Gene lists read by software from the paper's tables and supplementary files (Rummagene). Names were converted to human gene symbols, whatever the organism studied; row order is not kept.

Column: JCB_202309036_TableS3.xlsx-shSETX_coding_genes-Ensbl
Genes (284): ABCB1 ABCC9 ABLIM2 ACKR3 ADAMTS12 ADAMTS15 ADAMTS2 ADAMTS20 ADCY8 ADPRHL1 ADTRP AKAP5 ALDH1L2 ALOXE3 ALPP AMPH ANK2 ANKRD2 ANKRD30B ANO2 ANXA6 AOAH APLP1 ARHGAP28 ARHGAP8 ARL14 ASNS ATOH8 ATOSA ATP2B3 BACH2 BMP4 BRINP2 C1orf116 C3AR1 CACNA1G CADM3 CALCB CAV1 CAVIN2 CBR1 CCDC80 CCL26 CCN2 CD163L1 CD180 CD22 CD34 CDA CELF6 CEP68 CFAP299 CFAP57 CHAC1 CHRDL1 CLDN1 CLIC3 CLMB CNBD1 COL11A1 COL18A1 COL26A1 COL3A1 COL4A4 COL5A3 COL6A1 CPXM2 CPZ CRYAB CRYM CSRP3 CX3CL1 CYP24A1 CYP4F11 CYTL1 DCDC2C DEFB103B DENND2A DGKI DGKK DHRS2 DISP2 DIXDC1 DNAH7 DPYSL2 EDN2 EEIG2 EFEMP1 EI24 FADS2 FGF13 FGFR2 FHIT FLG FLRT3 FOS FOSB FOXO6 FREM2 FST FUT1 FZD4 GEM GLI1 GLI2 GNG11 GPER1 GPM6A GPR20 GUCY1A2 GULP1 GYG2 H1-1 HAPLN1 HDAC9 HR HRK ID1 IDH1 IGFBP4 IGFBP5 IGFL1 IGFN1 IL15RA IL1RAPL1 IL2RB IL6R IL7R IMMP2L INHBE INSC IQCJ KANK2 KCNA1 KCNB1 KCNC1 KCND1 KCNIP1 KCNIP4 KCNK3 KHK KIF26B KREMEN2 KRT17 KRT34 KRT75 KRT81 KRT86 L1CAM LAMA5 LBH LEPR LGI3 LGR5 LINGO1 LINGO2 LOXL2 LPAR5 LPL MAGI2 MAP1B MAP2K6 MARCHF1 MAST4 MATN2 MCTP1 MFAP5 MGAT4C MMP24 MMP3 NAALAD2 NEFL NEGR1 NES NFATC2 NIPAL4 NIPSNAP1 NRAS NRG3 NSG1 NT5DC4 NTNG1 NUPR1 OGFRL1 P3H2 PALM3 PAPPA2 PCDH18 PCSK2 PCYOX1 PEBP4 PGCKA1 PIANP PIEZO2 PLA2G4C PLAC8 PLB1 PLK2 PLPP3 PODNL1 PPP1R15A PRAG1 PROS1 PRUNE2 PTPRH RAB26 RAB27B RASGEF1B RASSF6 RBP1 REEP2 RENBP RFK RGS4 RNF103-CHMP3 RNF150 RNF175 ROBO4 SAMD11 SCARA3 SDC2 SEMA3F SEMA3G SESN3 SIGLEC9 SLAMF7 SLC12A8 SLC1A3 SLC25A48 SLC44A1 SLC44A2 SLC7A10 SLCO2A1 SMAD6 SMOC1 SNCG SNX22 SORCS1 SP140 SPX ST3GAL5 ST8SIA1 STRA6 SULT1A1 SYNC SYT12 SYT17 SYT2 TCF19 TENM2 TGFB2 TGM2 THBS1 THSD7A TIMP3 TLR4 TMEM132D TMEM132E TMEM176B TMEM179 TMEM255A TMEM37 TMEM45A TMSB4X TMT1A TMT1B TNC TNNT2 TNS2 TNS3 TNS4 TPRG1L TRABD2A TRABD2B TRIB2 TSC22D3 TTC9B TUBA1A TUBB4A UBE2QL1 XKR4 ZFPM2 ZNF283 ZNF554

Column: JCB_202309036_TableS3.xlsx-shSETX_coding_genes-Gene_name
Genes (283): ABCB1 ABCC9 ABLIM2 ACKR3 ADAMTS12 ADAMTS15 ADAMTS2 ADAMTS20 ADCY8 ADPRHL1 ADTRP AKAP5 ALDH1L2 ALOXE3 ALPP AMPH ANK2 ANKRD2 ANKRD30B ANO2 ANXA6 AOAH APLP1 ARHGAP28 ARHGAP8 ARL14 ASNS ATOH8 ATOSA ATP2B3 BACH2 BMP4 BRINP2 C1orf116 C3AR1 CACNA1G CADM3 CALCB CAV1 CAVIN2 CBR1 CCDC80 CCL26 CCN2 CD163L1 CD180 CD22 CD34 CDA CELF6 CEP68 CFAP299 CFAP57 CHAC1 CHRDL1 CLDN1 CLIC3 CLMB CNBD1 COL11A1 COL18A1 COL26A1 COL3A1 COL4A4 COL5A3 COL6A1 CPXM2 CPZ CRYAB CRYM CSRP3 CX3CL1 CYP24A1 CYP4F11 CYTL1 DCDC2C DEFB103B DENND2A DGKI DGKK DHRS2 DISP2 DIXDC1 DNAH7 DPYSL2 EDN2 EEIG2 EFEMP1 EI24 FADS2 FGF13 FGFR2 FHIT FLG FLRT3 FOS FOSB FOXO6 FREM2 FST FUT1 FZD4 GEM GLI1 GLI2 GNG11 GPER1 GPM6A GPR20 GUCY1A2 GULP1 GYG2 H1-1 HAPLN1 HDAC9 HR HRK ID1 IDH1 IGFBP4 IGFBP5 IGFL1 IGFN1 IL15RA IL1RAPL1 IL2RB IL6R IL7R IMMP2L INHBE INSC IQCJ KANK2 KCNA1 KCNB1 KCNC1 KCND1 KCNIP1 KCNIP4 KCNK3 KHK KIF26B KREMEN2 KRT17 KRT34 KRT75 KRT81 KRT86 L1CAM LAMA5 LBH LEPR LGI3 LGR5 LINGO1 LINGO2 LOXL2 LPAR5 LPL MAGI2 MAP1B MAP2K6 MAST4 MATN2 MCTP1 MFAP5 MGAT4C MMP24 MMP3 NAALAD2 NEFL NEGR1 NES NFATC2 NIPAL4 NIPSNAP1 NRAS NRG3 NSG1 NT5DC4 NTNG1 NUPR1 OGFRL1 P3H2 PALM3 PAPPA2 PCDH18 PCSK2 PCYOX1 PEBP4 PGCKA1 PIANP PIEZO2 PLA2G4C PLAC8 PLB1 PLK2 PLPP3 PODNL1 PPP1R15A PRAG1 PROS1 PRUNE2 PTPRH RAB26 RAB27B RASGEF1B RASSF6 RBP1 REEP2 RENBP RFK RGS4 RNF103-CHMP3 RNF150 RNF175 ROBO4 SAMD11 SCARA3 SDC2 SEMA3F SEMA3G SESN3 SIGLEC9 SLAMF7 SLC12A8 SLC1A3 SLC25A48 SLC44A1 SLC44A2 SLC7A10 SLCO2A1 SMAD6 SMOC1 SNCG SNX22 SORCS1 SP140 SPX ST3GAL5 ST8SIA1 STRA6 SULT1A1 SYNC SYT12 SYT17 SYT2 TCF19 TENM2 TGFB2 TGM2 THBS1 THSD7A TIMP3 TLR4 TMEM132D TMEM132E TMEM176B TMEM179 TMEM255A TMEM37 TMEM45A TMSB4X TMT1A TMT1B TNC TNNT2 TNS2 TNS3 TNS4 TPRG1L TRABD2A TRABD2B TRIB2 TSC22D3 TTC9B TUBA1A TUBB4A UBE2QL1 XKR4 ZFPM2 ZNF283 ZNF554

Column: JCB_202309036_TableS3.xlsx-SETX_KO_coding_genes-Ensbl
Genes (920): AADAC ABCA4 ABCC9 ABI3 ABLIM1 ACAT2 ACBD7 ACHE ACKR3 ACOT7 ACP5 ACP7 ACSL5 ACTN2 ACVRL1 ADA ADAM28 ADAMTS10 ADAMTS12 ADAMTS15 ADAMTS16 ADAMTS18 ADAMTS2 ADAMTS9 ADCY8 ADGRA2 ADGRB2 ADGRE2 ADGRF4 ADGRL4 ADTRP AGBL4 AGXT AHDC1 ALDH1A2 ALDH1L2 ALDH4A1 ALG14 ALOX5 ALOXE3 ALPL AMPD3 AMPH AMTN ANGPT2 ANK2 ANK3 ANKRD30B ANKS1B ANO2 ANTXR2 AOX1 AP1M2 AP3B2 APOL3 APOL6 APOLD1 ARC AREG ARHGAP22 ARHGAP28 ARHGAP33 ARHGAP45 ARHGEF2 ARK2C ARL14 ARRDC4 ARSJ ASAP2 ATAD3A ATF7IP2 ATOH8 ATP2B3 ATP6V0D2 AXIN2 B4GALT6 BATF2 BCAM BCL2A1 BDNF BEGAIN BEND5 BEST1 BEST3 BEX2 BEX4 BHLHE40 BIRC3 BMAL2 BMF BMP4 BMP5 BMP6 BRI3BP BRINP2 BRSK2 BTC BTG1 C11orf68 C1QL2 C1S C1orf116 C1orf198 C20orf96 C21orf58 C3AR1 CACNA1B CACNA1D CACNA1G CACNA2D4 CACNB2 CADM3 CALCB CALCRL CAMTA1 CAPZB CARD6 CASP1 CASP4 CASZ1 CATSPER1 CAVIN2 CCDC148 CCDC62 CCDC80 CCL20 CCL3 CCL3L3 CCL5 CCRL2 CD163L1 CD22 CD274 CD3D CD44 CD5L CD68 CD82 CDC42EP3 CDC42EP5 CDC7 CDH1 CDKN1B CDKN2C CEACAM1 CELSR2 CEMIP CEP85 CFAP54 CFAP58 CFH CGN CHAC1 CHGB CHI3L1 CHRNA9 CIMIP2C CLEC2D CLIC3 CMPK2 CNIH3 CNN3 CNRIP1 CNTN1 CNTN6 CNTNAP2 COL12A1 COL17A1 COL18A1 COL19A1 COL1A1 COL22A1 COL26A1 COL3A1 COL4A4 COL5A1 COL6A3 COL8A1 COL9A2 COLEC12 CORO2B CPA6 CPE CPNE4 CPXM2 CRLF1 CRLF2 CRYAB CRYM CSF2 CSMD3 CSRP3 CTSB CXCL14 CXCL8 CYB5R2 CYLD CYP1A1 CYP24A1 CYTH4 DAAM2 DBNDD1 DCBLD1 DCC DCDC2C DCHS2 DCLK1 DDIT3 DDOST DDX47 DDX60 DEFB103A DEFB103B DEFB105A DENND2A DEPDC1 DFFB DGKI DHCR24 DHRS2 DIPK1A DKK2 DNAH17 DNAJC15 DNER DNMBP DOCK4 DPP6 DPYSL5 DSP DTX3L DUSP5 E2F2 EBF1 EDIL3 EDN2 EDNRA EFCAB3 EFEMP1 EFR3B EGFR EGR1 ELK3 ENC1 ENKUR ENTPD7 EPG5 EPHA5 EPHB1 EREG ERG28 ESM1 ESRP1 ESRRG ETS1 EVI2A EVI2B EYS F2R FAM131C FAM13C FAM167A FAM171A1 FAM20C FAP FAT4 FBXO32 FBXO42 FCHO1 FCRLB FDFT1 FGF1 FGF2 FGF5 FGF9 FGFR2 FGFR3 FIGN FKBP15 FLRT3 FMN1 FMNL1 FMNL2 FNBP1 FOSL1 FOXD1 FOXN3 FOXO6 FOXP2 FREM2 FRMD6 FRMPD4 FST FSTL1 FTCD FTL FUT1 FYB1 FZD8 G0S2 G6PD GABBR2 GADL1 GALNT12 GALNT17 GALNT5 GAP43 GAS1 GBP1 GBP2 GBP3 GBP4 GCNT2 GDAP1L1 GDF15 GEM GFPT2 GLB1L3 GLI2 GLIPR1 GLP2R GLT1D1 GLUL GMFG GNAI1 GNB1 GNB3 GNGT2 GOLT1A GP6 GPER1 GPR153 GPR20 GPR78 GPRC5A GPSM3 GPX3 GRID2 GSAP GSG1L GULP1 GXYLT2 H1-1 H2AC11 H2AC12 H2AC15 H3C10 H3C4 H4C9 HAPLN1 HCN4 HDAC9 HECW2 HERC6 HIF3A HIVEP2 HK2 HKDC1 HMGA2 HMGN2 HMSD HOXB4 HP1BP3 HS6ST3 HSPG2 ICMT ID1 ID3 ID4 IER3 IFFO2 IFI16 IFI35 IFI44 IFI44L IFIH1 IFIT1 IFIT2 IFIT3 IGDCC4 IGFBP7 IGFL1 IGFN1 IL11 IL15RA IL18R1 IL1A IL1R1 IL1RAPL1 IL23A IL24 IL2RB IL32 IL33R IL36B IL6 IL6R IMPA2 INHBE INPP1 INPP4B INSC INSYN2B IQCJ IRAK2 IRF9 IRS1 IRX4 ISG15 ISG20 ITGA2 ITGA6 ITGAX ITGB2 ITGB3 ITGB4 ITGB8 ITK ITPRIP JAG1 JAKMIP3 JAM2 JUNB KCNA1 KCNAB2 KCNB1 KCND1 KCND3 KCNH6 KCNIP1 KCNIP4 KCNK10 KCNQ3 KCNT2 KCP KCTD8 KDM7A KIAA1549L KIF20A KISS1 KLHDC7B KLK6 KLRC3 KPRP KRT15 KRT17 KRT34 KRT75 KRT79 KRT80 KRT81 KRTAP2-3 KYNU LACC1 LAIR2 LAMA5 LAMB2 LAMB3 LAMC2 LAT LBH LCN2 LCP1 LDLRAD4 LETM2 LGR4 LGR5 LGR6 LHX5 LIMCH1 LIMS2 LLGL2 LOXL1 LRAT LRFN5 LRRC38 LRRC49 LRRC4C LRRN1 LRRN2 LRRTM1 LSS LTB LTF LY96 MAFF MAGEL2 MAML2 MAP2 MAP2K6 MAP3K20 MARCHF4 MARCKSL1 MARCO MAST4 MATN2 MCF2L MCTP1 MEAK7 MEGF10 MEGF6 MFAP5 MGAT5B MICOS10 MILR1 MISP MMP1 MMP10 MMP17 MMP24 MMP3 MMP9 MN1 MNS1 MPHOSPH9 MPP4 MR1 MTCL1 MTSS1 MVD MVK MX2 MYBL2 MYCL MYCT1 MYH14 MYH15 MYO7B N4BP3 NAALAD2 NACC2 NANOS1 NAT16 NAV2 NAV3 NBPF1 NBPF3 NCOR2 NEBL NEDD9 NEURL3 NFIA NFKB1 NFKB2 NFKBIA NFKBIZ NHSL3 NIPAL4 NLRP10 NLRP3 NOS1 NOS3 NPAS2 NPC1 NRIP3 NRP1 NTF3 NTM NTN4 NTNG1 NTRK3 NTSR1 NXN NXPH2 NYAP2 OAS1 OAS2 OAS3 OASL OBSCN OLAH OLFML2A OLFML3 ONECUT3 OPRD1 OSCAR OTOGL P3H2 PAG1 PALLD PAPLN PAPPA2 PATL2 PAX8 PBDC1 PCDH15 PCDH18 PCLAF PCSK2 PDCD1LG2 PDE1C PDE4DIP PDE5A PDGFRA PDLIM1 PDPN PDZRN3 PEBP4 PER3 PEX5L PGD PHACTR1 PHLDA1 PIEZO2 PIF1 PIK3CG PIK3R3 PITX2 PKIA PLA2G4C PLA2G7 PLAAT4 PLAC8 PLAU PLCE1 PLCH2 PLCXD3 PLIN2 PLPP3 PLXDC2 PLXNA4 PMAIP1 PNLIPRP3 POU2F2 PPP1R15A PPP1R1C PPP1R3D PRAG1 PRCD PRDM1 PRDM16 PRDM8 PRICKLE1 PRIMA1 PRKCA PRKCZ PROX1 PRR9 PRRT2 PRRX1 PRSS3 PRSS53 PRUNE2 PRXL2B PSD4 PTCH1 PTGIR PTGS2 PTHLH PTPN22 PTPRC PTX3 PXMP2 QRICH2 RAB38 RAB39B RAPGEF3 RASGRF1 RASGRP4 RBFOX3 RBMS3 RCC2 RCSD1 RELB RENBP RFPL4A RFTN1 RFX8 RGMB RGS17 RGS4 RHOBTB3 RIGI RIMBP2 RIMS4 RNF103-CHMP3 RNF150 ROBO4 ROGDI RP1 RPL22 RPL22L1 RSAD2 RSPO3 RTL1 RTL9 RTP4 RUNDC3A RXRA SAA2 SACK1B SACK1D SAMD11 SAMD3 SAMD9 SAMD9L SAPCD2 SBK1 SBSN SCEL SCG5 SCN3A SCN3B SCNN1A SDC2 SDC3 SDK1 SEC61A2 SEMA3E SEMA3F SEMA3G SEMA5A SERPINA1 SERPINB3 SERPINB4 SERPINB8 SERPINE1 SESN2 SESN3 SETBP1 SFTA2 SH2D4A SHOC1 SHROOM3 SIDT1 SIGLEC15 SIGLEC9 SLAMF7 SLC13A3 SLC14A2 SLC16A9 SLC1A3 SLC22A15 SLC24A4 SLC26A6 SLC2A3 SLC2A4RG SLC35E2B SLC35G2 SLC6A15 SLC6A17 SLC7A10 SLFN5 SMAD6 SMAD7 SMAGP SMCO2 SMIM29 SMOC1 SNAPC1 SNCAIP SNED1 SORCS2 SORT1 SOX17 SP110 SP140 SPAG6 SPARC SPATA12 SPATA6L SPEN SPINK1 SPIRE2 SPNS3 SPOCD1 SPOCK1 SPP1 SPRED3 SPRR2D SPRY2 SPX SQOR SRPX SSC4D SSU72 ST6GALNAC5 ST8SIA1 STARD5 STC1 STEAP1 STIL STING1 STK31 STK32A STMN1 STMN2 STMN3 STRA6 STRIP2 STX1A STX1B SULT1B1 SUSD5 SYN3 SYP SYT12 SYT13 SYT9 SYTL5 TAGLN TAGLN3 TBX15 TBX5 TCIM TCN1 TCP11 TENM2 TENM3 TENT5B TESK2 TFEC TFPI2 TGFB2 TGFBI TGM1 TGM2 THBS1 THSD4 THSD7A TIE1 TIMP1 TLCD4 TLCD4-RWDD3 TLR4 TM4SF1 TM4SF19 TMCC3 TMEM132C TMEM140 TMEM154 TMEM158 TMEM170B TMEM178B TMEM200A TMEM229B TMEM233 TMEM240 TMEM244 TMEM37 TMEM45A TMEM71 TMSB15A TMSB4X TMT1A TNC TNFAIP3 TNFRSF10B TNFRSF9 TNNT2 TNS3 TP73 TPM1 TRABD2B TRAF1 TRANK1 TRDMT1 TREM1 TRHDE TRIB1 TRIB2 TRIB3 TRIM29 TRIM58 TRIML2 TRPC4 TRPM8 TRPV2 TRPV3 TSBP1 TSHZ2 TSLP TSPOAP1 TTN TUBB2B TUNAR TXNIP UBE2QL1 UBE4B UCKL1 UCP2 UNC13D UNC5C UNC80 UPP1 UTRN VASH1 VASH2 VASN VEGFC VEPH1 VGF VGLL3 VIPR2 VXN WFDC10B WNT3A WNT5A XIRP2 XKR3 XKR4 XYLT1 ZC3H12A ZC3HAV1 ZDHHC11B ZDHHC15 ZFP14 ZFP2 ZNF10 ZNF141 ZNF283 ZNF404 ZNF429 ZNF469 ZNF554 ZNF608 ZNF697 ZNF738 ZPLD1 ZSCAN31

Column: JCB_202309036_TableS3.xlsx-SETX_KO_coding_genes-Gene_name
Genes (921): AADAC ABCA4 ABCC9 ABI3 ABLIM1 ACAT2 ACBD7 ACHE ACKR3 ACOT7 ACP5 ACP7 ACSL5 ACTN2 ACVRL1 ADA ADAM28 ADAMTS10 ADAMTS12 ADAMTS15 ADAMTS16 ADAMTS18 ADAMTS2 ADAMTS9 ADCY8 ADGRA2 ADGRB2 ADGRE2 ADGRF4 ADGRL4 ADTRP AGBL4 AGXT AHDC1 ALDH1A2 ALDH1L2 ALDH4A1 ALG14 ALOX5 ALOXE3 ALPL AMPD3 AMPH AMTN ANGPT2 ANK2 ANK3 ANKRD30B ANKS1B ANO2 ANTXR2 AOX1 AP1M2 AP3B2 APOL3 APOL6 APOLD1 ARC AREG ARHGAP22 ARHGAP28 ARHGAP33 ARHGAP45 ARHGEF2 ARK2C ARL14 ARRDC4 ARSJ ASAP2 ATAD3A ATF7IP2 ATOH8 ATP2B3 ATP6V0D2 AXIN2 B4GALT6 BATF2 BCAM BCL2A1 BDNF BEGAIN BEND5 BEST1 BEST3 BEX2 BEX4 BHLHE40 BIRC3 BMAL2 BMF BMP4 BMP5 BMP6 BRI3BP BRINP2 BRSK2 BTC BTG1 C11orf68 C1QL2 C1S C1orf116 C1orf198 C20orf96 C21orf58 C3AR1 CACNA1B CACNA1D CACNA1G CACNA2D4 CACNB2 CADM3 CALCB CALCRL CAMTA1 CAPZB CARD6 CASP1 CASP4 CASZ1 CATSPER1 CAVIN2 CCDC148 CCDC62 CCDC80 CCL20 CCL3 CCL3L3 CCL5 CCRL2 CD163L1 CD22 CD274 CD3D CD44 CD5L CD68 CD82 CDC42EP3 CDC42EP5 CDC7 CDH1 CDKN1B CDKN2C CEACAM1 CELSR2 CEMIP CEP85 CFAP54 CFAP58 CFH CGN CHAC1 CHGB CHI3L1 CHRNA9 CIMIP2C CLEC2D CLIC3 CMPK2 CNIH3 CNN3 CNRIP1 CNTN1 CNTN6 CNTNAP2 COL12A1 COL17A1 COL18A1 COL19A1 COL1A1 COL22A1 COL26A1 COL3A1 COL4A4 COL5A1 COL6A3 COL8A1 COL9A2 COLEC12 CORO2B CPA6 CPE CPNE4 CPXM2 CRLF1 CRLF2 CRYAB CRYM CSF2 CSMD3 CSRP3 CTSB CXCL14 CXCL8 CYB5R2 CYLD CYP1A1 CYP24A1 CYTH4 DAAM2 DBNDD1 DCBLD1 DCC DCDC2C DCHS2 DCLK1 DDIT3 DDOST DDX47 DDX60 DEFB103A DEFB103B DEFB105A DENND2A DEPDC1 DFFB DGKI DHCR24 DHRS2 DIPK1A DKK2 DNAH17 DNAJC15 DNER DNMBP DOCK4 DPP6 DPYSL5 DSP DTX3L DUSP5 E2F2 EBF1 EDIL3 EDN2 EDNRA EFCAB3 EFEMP1 EFR3B EGFR EGR1 ELK3 ENC1 ENKUR ENTPD7 EPG5 EPHA5 EPHB1 EREG ERG28 ESM1 ESRP1 ESRRG ETS1 EVI2A EVI2B EYS F2R FAM131C FAM13C FAM167A FAM171A1 FAM20C FAP FAT4 FBXO32 FBXO42 FCHO1 FCRLB FDFT1 FGF1 FGF2 FGF5 FGF9 FGFR2 FGFR3 FIGN FKBP15 FLRT3 FMN1 FMNL1 FMNL2 FNBP1 FOSL1 FOXD1 FOXN3 FOXO6 FOXP2 FREM2 FRMD6 FRMPD4 FST FSTL1 FTCD FTL FUT1 FYB1 FZD8 G0S2 G6PD GABBR2 GADL1 GALNT12 GALNT17 GALNT5 GAP43 GAS1 GBP1 GBP2 GBP3 GBP4 GCNT2 GDAP1L1 GDF15 GEM GFPT2 GLB1L3 GLI2 GLIPR1 GLP2R GLT1D1 GLUL GMFG GNAI1 GNB1 GNB3 GNGT2 GOLT1A GP6 GPER1 GPR153 GPR20 GPR78 GPRC5A GPSM3 GPX3 GRID2 GSAP GSG1L GULP1 GXYLT2 H1-1 H2AC11 H2AC12 H2AC15 H3C10 H3C4 H4C9 HAPLN1 HCN4 HDAC9 HECW2 HERC6 HIF3A HIVEP2 HK2 HKDC1 HMGA2 HMGN2 HMSD HOXB4 HP1BP3 HS6ST3 HSPG2 ICMT ID1 ID3 ID4 IER3 IFFO2 IFI16 IFI35 IFI44 IFI44L IFIH1 IFIT1 IFIT2 IFIT3 IGDCC4 IGFBP7 IGFL1 IGFN1 IL11 IL15RA IL18R1 IL1A IL1R1 IL1RAPL1 IL23A IL24 IL2RB IL32 IL33R IL36B IL6 IL6R IMPA2 INHBE INPP1 INPP4B INSC INSYN2B IQCJ IRAK2 IRF9 IRS1 IRX4 ISG15 ISG20 ITGA2 ITGA6 ITGAX ITGB2 ITGB3 ITGB4 ITGB8 ITK ITPRIP JAG1 JAKMIP3 JAM2 JUNB KCNA1 KCNAB2 KCNB1 KCND1 KCND3 KCNH6 KCNIP1 KCNIP4 KCNK10 KCNQ3 KCNT2 KCP KCTD8 KDM7A KIAA1549L KIF20A KISS1 KLHDC7B KLK6 KLRC3 KPRP KRT15 KRT17 KRT34 KRT75 KRT79 KRT80 KRT81 KRTAP2-3 KYNU LACC1 LAIR2 LAMA5 LAMB2 LAMB3 LAMC2 LAT LBH LCN2 LCP1 LDLRAD4 LETM2 LGR4 LGR5 LGR6 LHX5 LIMCH1 LIMS2 LLGL2 LOXL1 LRAT LRFN5 LRRC38 LRRC49 LRRC4C LRRN1 LRRN2 LRRTM1 LSS LTB LTF LY96 MAFF MAGEL2 MAML2 MAP2 MAP2K6 MAP3K20 MARCKSL1 MARCO MAST4 MATN2 MCF2L MCTP1 MEAK7 MEGF10 MEGF6 MFAP5 MGAT5B MICOS10 MILR1 MISP MMP1 MMP10 MMP17 MMP24 MMP3 MMP9 MN1 MNS1 MPHOSPH9 MPP4 MR1 MTCL1 MTSS1 MVD MVK MX2 MYBL2 MYCL MYCT1 MYH14 MYH15 MYO7B N4BP3 NAALAD2 NACC2 NANOS1 NAT16 NAV2 NAV3 NBPF1 NBPF3 NCOR2 NEBL NEDD9 NEURL3 NFIA NFKB1 NFKB2 NFKBIA NFKBIZ NHSL3 NIPAL4 NLRP10 NLRP3 NOS1 NOS3 NOX5 NPAS2 NPC1 NRIP3 NRP1 NTF3 NTM NTN4 NTNG1 NTRK3 NTSR1 NXN NXPH2 NYAP2 OAS1 OAS2 OAS3 OASL OBSCN OLAH OLFML2A OLFML3 ONECUT3 OPRD1 OSCAR OTOGL P3H2 PAG1 PALLD PAPLN PAPPA2 PATL2 PAX8 PBDC1 PCDH15 PCDH18 PCLAF PCSK2 PDCD1LG2 PDE1C PDE4DIP PDE5A PDGFRA PDLIM1 PDPN PDZRN3 PEBP4 PER3 PEX5L PGD PHACTR1 PHLDA1 PIEZO2 PIF1 PIK3CG PIK3R3 PITX2 PKIA PLA2G4C PLA2G7 PLAAT4 PLAC8 PLAU PLCE1 PLCH2 PLCXD3 PLIN2 PLPP3 PLXDC2 PLXNA4 PMAIP1 PNLIPRP3 POU2F2 PPP1R15A PPP1R1C PPP1R3D PRAG1 PRCD PRDM1 PRDM16 PRDM8 PRICKLE1 PRIMA1 PRKCA PRKCZ PROX1 PRR9 PRRT2 PRRX1 PRSS3 PRSS53 PRUNE2 PRXL2B PSD4 PTCH1 PTGIR PTGS2 PTHLH PTPN22 PTPRC PTX3 PXMP2 QRICH2 RAB38 RAB39B RAPGEF3 RASGRF1 RASGRP4 RBFOX3 RBMS3 RCC2 RCSD1 RELB RENBP RFPL4A RFTN1 RFX8 RGMB RGS17 RGS4 RHOBTB3 RIGI RIMBP2 RIMS4 RNF103-CHMP3 RNF150 ROBO4 ROGDI RP1 RPL22 RPL22L1 RSAD2 RSPO3 RTL1 RTL9 RTP4 RUNDC3A RXRA SAA2 SACK1B SACK1D SAMD11 SAMD3 SAMD9 SAMD9L SAPCD2 SBK1 SBSN SCEL SCG5 SCN3A SCN3B SCNN1A SDC2 SDC3 SDK1 SEC61A2 SEMA3E SEMA3F SEMA3G SEMA5A SERPINA1 SERPINB3 SERPINB4 SERPINB8 SERPINE1 SESN2 SESN3 SETBP1 SFTA2 SH2D4A SHOC1 SHROOM3 SIDT1 SIGLEC15 SIGLEC9 SLAMF7 SLC13A3 SLC14A2 SLC16A9 SLC1A3 SLC22A15 SLC24A4 SLC26A6 SLC2A3 SLC2A4RG SLC35E2B SLC35G2 SLC6A15 SLC6A17 SLC7A10 SLFN5 SMAD6 SMAD7 SMAGP SMCO2 SMIM29 SMOC1 SNAPC1 SNCAIP SNED1 SOD2 SORCS2 SORT1 SOX17 SP110 SP140 SPAG6 SPARC SPATA12 SPATA6L SPEN SPINK1 SPIRE2 SPNS3 SPOCD1 SPOCK1 SPP1 SPRED3 SPRR2D SPRY2 SPX SQOR SRPX SSC4D SSU72 ST6GALNAC5 ST8SIA1 STARD5 STC1 STEAP1 STIL STING1 STK31 STK32A STMN1 STMN2 STMN3 STRA6 STRIP2 STX1A STX1B SULT1B1 SUSD5 SYN3 SYP SYT12 SYT13 SYT9 SYTL5 TAGLN TAGLN3 TBX15 TBX5 TCIM TCN1 TCP11 TENM2 TENM3 TENT5B TESK2 TFEC TFPI2 TGFB2 TGFBI TGM1 TGM2 THBS1 THSD4 THSD7A TIE1 TIMP1 TLCD4 TLCD4-RWDD3 TLR4 TM4SF1 TM4SF19 TMCC3 TMEM132C TMEM140 TMEM154 TMEM158 TMEM170B TMEM178B TMEM200A TMEM229B TMEM233 TMEM240 TMEM244 TMEM37 TMEM45A TMEM71 TMSB15A TMSB4X TMT1A TNC TNFAIP3 TNFRSF10B TNFRSF9 TNNT2 TNS3 TP73 TPM1 TRABD2B TRAF1 TRANK1 TRDMT1 TREM1 TRHDE TRIB1 TRIB2 TRIB3 TRIM29 TRIM58 TRIML2 TRPC4 TRPM8 TRPV2 TRPV3 TSBP1 TSHZ2 TSLP TSPOAP1 TTN TUBB2B TUNAR TXNIP UBE2QL1 UBE4B UCKL1 UCP2 UNC13D UNC5C UNC80 UPP1 UTRN VASH1 VASH2 VASN VEGFC VEPH1 VGF VGLL3 VIPR2 VXN WFDC10B WNT3A WNT5A XIRP2 XKR3 XKR4 XYLT1 ZC3H12A ZC3HAV1 ZDHHC11B ZDHHC15 ZFP14 ZFP2 ZNF10 ZNF141 ZNF283 ZNF404 ZNF429 ZNF469 ZNF554 ZNF608 ZNF697 ZNF738 ZPLD1 ZSCAN31
